Gene lists read by software from the paper's tables and supplementary files (Rummagene). Names were converted to human gene symbols, whatever the organism studied; row order is not kept.

Genes (20): CCPG1, PON2, VIM, ADAM15, KRT7, NUP210, TRIM33, KRT18, SERPINH1, RPS27, SUMF2, CANX, PKM, PDIA3, SEMA3B, PKP3, RAN, ASPH, KRT19, LAMB3
Column: mmc1.pdf-0-Unnamed_0

Paper: PMC11269292
